Paper: PMC7074609
Source: Rummagene, which extracts columns of genes from supplementary tables. Genes are given as human symbols even where the study used another organism, and not in the table's order.

Column: ol-19-04-3316.nxml--Gene
Caption: genes that appeared at least twice were conserved as hub genes, as presented in **Table I**  Hub genes in phases I–IVCDK1KIF11BUB1BBUB1CCNA2HLA-DPA1CENPERHOAKIF15CCNB1NDC80TTKSTAT1CXCL10KIF23KIF4APSMB9GNG2SPAG5TRIP13ANLNCDKN3KIF14MKI67NUSAP1NEK2NCAPGDLGAP5GBP1CXCL12DCNCCL2KITIGF1OAS2IRF7ISG15FN1HGFHERC6MX2IFIT3IFIT1CDC6IFIT5IFI6SP110IFI44DDX60IFIT2RSAD2BIRC5TOP2AKIF2CMCM10VEGFAMAD2L1ASPMFOXM1PLXNA4ARCCND1ACLYIFI35IRF5SAMHD1PLK4AHCTF1NUDCEXO1PLXNA3MMP9PLAURPIK3CACXCL8ITGB1PTK2ITGA1GNG12FOSEDN1NMULPAR5GSTM1PLA2G4ACXCR4HCAR3S1PR5CXCL5NQO1CXCL11COMPMAPK12
Genes (93): ACLY AHCTF1 ANLN AR ASPM BIRC5 BUB1 BUB1B CCL2 CCNA2 CCNB1 CCND1 CDC6 CDK1 CDKN3 CENPE COMP CXCL10 CXCL11 CXCL12 CXCL5 CXCL8 CXCR4 DCN DDX60 DLGAP5 EDN1 EXO1 FN1 FOS FOXM1 GBP1 GNG12 GNG2 GSTM1 HCAR3 HERC6 HGF HLA-DPA1 IFI35 IFI44 IFI6 IFIT1 IFIT2 IFIT3 IFIT5 IGF1 IRF5 IRF7 ISG15 ITGA1 ITGB1 KIF11 KIF14 KIF15 KIF23 KIF2C KIF4A KIT LPAR5 MAD2L1 MAPK12 MCM10 MKI67 MMP9 MX2 NCAPG NDC80 NEK2 NMU NQO1 NUDC NUSAP1 OAS2 PIK3CA PLA2G4A PLAUR PLK4 PLXNA3 PLXNA4 PSMB9 PTK2 RHOA RSAD2 S1PR5 SAMHD1 SP110 SPAG5 STAT1 TOP2A TRIP13 TTK VEGFA
